Source: Rummagene, which extracts columns of genes from supplementary tables. Genes are given as human symbols even where the study used another organism, and not in the table's order.

Genes (10): ARRB2, CBR3, CCDC120, CSF2RA, CYTH4, FGD2, LGALS3, POU2F2, SLC7A11, TLR1
Column: mmc2.xlsx-Sheet1-Human_ortholog

Paper: PMC12301975
